Paper: PMC13594288
Gene lists read by software from the paper's tables and supplementary files (Rummagene). Names were converted to human gene symbols, whatever the organism studied; row order is not kept.

Column: v1.xml--Gene
Genes (5): KRT10, KRT1, KRT5, ITGA6, TP63
